Paper: PMC9195401
Gene lists read by software from the paper's tables and supplementary files (Rummagene). Names were converted to human gene symbols, whatever the organism studied; row order is not kept.

Column: 41597_2022_1447_MOESM3_ESM.xlsx-Virus_receptor_list-Supplementary_Table_2_Bat-related_virus_information
Caption: expression patterns of bat virus receptors in our data. First, we collected data on 10**2**  Supplementary Table 2
Genes (43): ITGB8, CD55, CCR5, CD74, EFNB2, RPSA, CD163, ACE2, SCARB1, ANPEP, CACNA1C, ITGA4, SCARB2, LAMP1, NCAM1, CXCR4, TYRO3, CD81, ITGB1, CD151, NPC1, HSPA8, CD86, KIAA0319L, RTN4R, ANXA5, ITGA5, LDLR, TFRC, ITGA6, DPP4, MERTK, CXADR, F11R, SLC10A1, CLEC4G, VCAM1, SLC1A5, IDE, XPR1, AP3D1, SLC20A2, AXL

Column: 41597_2022_1447_MOESM1_ESM.xlsx-Sheet1-Unnamed_6
Caption: Raw reads were aligned to the genome of Rhinolophus sinicus**1**  Supplementary Table 1
Genes (388): SYNE1, C1QC, VNN1, MSLN, SST, PKD1L3, CLIC5, NPY, DOCK2, PECAM1, HHIP, PDE4B, SMYD4, SVIL, ABCC9, RESF1, CA6, MGP, SCN7A, TFPI2, ATP1A2, SLC4A4, ITPR1, DNAI7, MYOF, PREX2, HRH2, RYR2, LAMB1, PDGFRB, GKN2, HYCC1, SIM1, MYO9A, DPP4, TMEM130, CLIC6, RYR1, SCG2, HDC, RGS9, TCF4, TBC1D4, BCAN, ADAMTS9, KIT, ST18, FXYD2, CFAP44, MOBP, HMGB2, CLEC1A, ARHGAP29, RGCC, CALCRL, CFAP43, CXCL13, LYZ, SLC16A11, CHD5, RFX6, ARHGEF33, LRP4, ATP5PF, TMEM154, MBP, ATAD5, NEXN, FGA, ZNF385D, MRC1, NPNT, ZNF214, APOD, PHACTR2, UMOD, CHODL, ABCA6, NAIP, FER1L6, SH3TC1, PPP1R1B, SLC11A1, R3HDM1, FILIP1L, CCDC17, KIF14, GJA1, MMRN1, FILIP1, FLT1, EPB41L2, GAD2, IL7R, NUCB2, ACSM3, GRIK1, CHIA, RYR3, PDE5A, TTN, LRRC38, IL1B, HGF, COCH, SPARCL1, CMYA5, COL9A2, NOSTRIN, ABCA9, RANBP3L, ANO2, TTLL6, SLC2A1, RHBDL2, MARCO, KALRN, HOPX, ENPP2, GCNT1, ERMN, PLCB4, TPX2, S100P, SMC2, IGFBP7, CCDC80, DZIP1L, LAMA3, GUCY1A2, CCDC146, CALD1, PLPP3, CENPE, LRRK2, SLC26A4, ANO3, SFTPB, RCAN1, GCLM, GADD45A, CACNA1A, STAB1, AQP2, CALB2, ASPM, TACC1, C7, GPR155, SMCHD1, RSPH1, SMAP2, LIFR, ARG1, CATSPERB, TNFRSF13C, SORCS3, CLDN5, MCF2L, CCDC141, PTPRR, SLC1A2, MIPOL1, NPY1R, SELENOP, SUPT20H, IDO1, LYVE1, ADGRF5, EBF1, F8, TSHZ2, ANGPT2, CCDC88A, TNIK, MAG, COL6A5, RORA, CTSB, SMC4, FMO2, PDGFRA, TAC1, ZDBF2, AGT, CUBN, ITGA1, CCDC175, PLEKHH1, ITSN1, SGO2, HJURP, SVOPL, PROX1, CD36, CCL21, FRY, MYLK, CALB1, ATP5MK, SLC12A3, SNUPN, ARHGAP22, CCN1, MYO1B, BMX, APOE, CAPN13, DCN, STRBP, SDS, GKN1, CD3E, PMP22, ARAP2, MAP1B, HSD11B2, TEX15, KIF13B, EZR, PRC1, GIMAP7, GIMAP8, PIEZO2, COL6A1, ADGRL4, LVRN, DCLK3, FLT4, SHANK2, VWF, SLC1A6, SLC13A4, SLC5A3, TAGLN, IRAG2, GPR17, BUB1B, FYB1, CDH13, LRP2, KIF15, TFAP2B, TOP2A, PIK3R3, PRG4, NEBL, RPS27, SLC1A3, SH2D6, SLC12A1, KCNQ3, ENPEP, KIF20B, LUZP2, PTPRB, GDPD2, SQLE, ABCG1, ANK3, CFAP54, NIPAL3, SLC4A7, LRRIQ1, MUC6, CCN2, HMCN1, GPR65, IGLL1, GPIHBP1, SLC4A8, CTNNAL1, SLC15A2, RIMS2, SYTL2, PENK, SLC7A11, MKI67, AKAP12, CELF2, CENPF, SGO1, ESRRG, PSTPIP2, CD74, VEGFA, COL12A1, CFAP65, DIAPH3, CABP1, CHGA, KIAA2012, PGBD5, ASCL4, DOCK8, PLP1, RAPGEF2, ITGAD, RTKN2, FABP3, ATP6V0A4, PTPN2, NUGGC, GUCY1B1, MMP1, LSP1, BIN2, C1S, ENC1, PCDH15, MACF1, EFEMP1, APOB, RELN, EGF, IL33, VCAN, MAP1LC3A, KDR, ADAMTS13, MTCL1, ART3, CXCL14, DNAH9, BDNF, P2RY13, TTR, SYNE2, ANLN, STAT4, LEF1, ACKR4, CAVIN2, EPS8, PKP4, TRPM2, PKHD1L1, GPR88, TBC1D1, IGF1, IPCEF1, COL11A1, LAMA2, MEF2C, HYDIN, FAM13A, FLNA, MS4A1, PLVAP, AGER, CAMK4, PDK4, TSPAN2, TFF1, SYCP1, SAMD9, MYH11, ROBO2, SULF1, ATP6V1C2, IGFBP5, MYOM1, KHDRBS2, FZD4, CD163, ATP1B1, GPCPD1, NIN, PLCG2, TPM2, ONECUT2, IGFBP3, CNPY1, MKNK1, ABCA10, SYT8, DIO2, CRYBG3, DOCK10, LIMA1, CCDC102B, PCK1, CAPS, SLC6A1, SPARC, FNBP1, ATP5ME, ADA
